Paper: PMC2795932
Gene lists read by software from the paper's tables and supplementary files (Rummagene). Names were converted to human gene symbols, whatever the organism studied; row order is not kept.

Column: 1753-6561-3-S7-S34.nxml--Locus_name
Caption: SNP and haplotype association analysis identified 4**1**  The genes containing significant SNPs and haplotype blocks and comprising the HLA regionsHLA-CHLA-EHLA-FHLA-GHLA-HHLA-80HLA-DMAHLA-DMBHLA-DOAHLA-DOBHLA-DPA1HLA-DQA1HLA-DQA2HLA-DQB1HLA-DQB2HLA-DRAHLA-DRB9
Genes (15): HLA-DMA HLA-DQB1 HFE HLA-DQA1 HLA-DRA HLA-DOB HLA-DOA HLA-DPA1 HLA-F HLA-E HLA-G HLA-DQA2 HLA-DQB2 HLA-DMB HLA-C
